Paper: PMC4110789
Source: Rummagene, which extracts columns of genes from supplementary tables. Genes are given as human symbols even where the study used another organism, and not in the table's order.

Column: main.nxml--Gene_Symbol_for_Protein
Caption: 48 were uniquely identified in hPSCs when compared to other cells within the Atlas (**Table 1**)  Cell-Surface Proteins of InterestNanogReference MarkersALPLEPCAM (CD326)THY1 (CD90)Pluripotency RestrictedADAM22ADCYAP1R1AMIGO3APLP2ARHGAP28ASTN1ATP13A3ATP6V0A2B4GALT3C11ORF87CACNG8CALCRCCKBRCD83CDH3CELSR2CHST6CLECL1CLUL1CNTFRCNTN2CPSF3LDBC1DPEP1DPP6EFNA3ELFN1ENTPD2EPHA7FAM216AFGFR4 (CD334)FKRPFLT1FTH1GABRA3GABRA5GABRB3GCNT2GDPD2GNPTABGPM6AGPR20GPR64GPR98GRID2HEPHHPNHTR2CIGSF1IGSF21IGSF9IL17RDIL27RAIL4R (CD124)INHBEKAL1KCNE1LKCNE3KDR (CD309)KIT (CD117)LAMA1LAMB2LGR4LINGO1LPAR3LPAR4LRIG1LRP4LRRN1MC5RMEGF10MFSD11MICBMMGT1MMP15NCLNNLGN4XNPR1NPY1RNRXN1NTN1OLFM2OLFM4OLFML3PCDH11XPLA2G3PLXDC2PODXL2PTPRDPTPRUPTPRZ1SEMA4BSEMA6ASLC15A1SLC15A2SLC24A3SLC2A12SLC30A4SLC38A2SLC38A5SLC38A9SLC43A1SLC6A5SLC7A3SLITRK4SPINT1ST14STX1BTLR2 (CD282)TMEM114TMEM132BTMEM200BTMEM63ATMEM63CTNFRSF10C (CD263)TNFRSF21TNFRSF8 (CD30TNFSF11 (CD254)UNC5DVSIG10VSIG10LWBSCR17Pluripotency: Putative Negative MarkersANPEP (CD13)BTN3A3COLEC12DPP4 (CD26)EMR2 (CD312)FAPFBN1GPR126ICAM5NRP1 (CD304)PLAURPRNP (CD230)PTPRM
Genes (120): SLC24A3 CLUL1 PTPRD TMEM63A NTN1 PODXL2 SPINT1 GPM6A MEGF10 SLC38A5 ALPL ASTN1 LRRN1 UNC5D HTR2C B4GALT3 VSIG10L GPR20 CNTN2 INHBE GABRB3 PTPRM FTH1 GRID2 SLC6A5 PLXDC2 LAMA1 SLC2A12 ADGRG2 ADAM22 PLA2G3 DPEP1 OLFM2 GNPTAB CNTFR SEMA4B LGR4 FAP LRP4 OLFML3 HPN SLC15A1 PTPRU MMP15 NPR1 SLITRK4 ICAM5 CALCR COLEC12 IGSF21 ADGRG6 STX1B ADCYAP1R1 CDH3 GABRA5 SLC38A2 IL27RA IGSF1 ARHGAP28 AMIGO3 PTPRZ1 ATP13A3 LPAR4 GCNT2 KCNE3 MC5R HEPH EPHA7 BTN3A3 SLC7A3 MMGT1 TMEM114 LAMB2 GALNT17 APLP2 KCNE5 CD83 FAM216A FBN1 EFNA3 ENTPD2 PCDH11X CHST6 PLAUR LPAR3 LRIG1 NRXN1 NLGN4X ADGRV1 ELFN1 SLC43A1 SLC38A9 SEMA6A CCKBR FKRP SLC15A2 ATP6V0A2 GABRA3 CELSR2 OLFM4 DPP6 GDPD2 TMEM200B IGSF9 ANOS1 FLT1 MICB NPY1R LINGO1 TNFRSF21 SLC30A4 TMEM132B VSIG10 ST14 TMEM63C CACNG8 MFSD11 IL17RD INTS11 NCLN

Column: mmc2.xlsx-AllProteins_in_hPSC-Unnamed_5
Caption: a false discovery rate (FDR) ≤5% on the cell surface of hPSCs (Figure 2; **Table S1**)  Table S1. All Proteins Identified in hESCs and hiPSCs, Related to Figure 1
Genes (81): ENTPD1 IGF2R TNFSF11 TNFRSF8 CD151 LAMP1 THY1 CD83 PVR CR2 BST2 ICAM1 CD40 TNFRSF10C FGFR1 CDCP1 FGFR3 ICAM2 F3 NECTIN3 KIT ICOSLG ACE PTGFRN CD63 NECTIN2 LAMP2 ITGA6 ICAM3 LIFR L1CAM ITGAV IL17RA JAG1 ITGA1 GGT1 JAM2 ENPEP ERBB2 FAS MCAM CD276 CD200 CD46 CDH2 ATP1B3 F11R ITGA5 KDR MRC2 ITGB1 NT5E IGSF8 IGF1R ALCAM MME IL4R TFRC TNFRSF11A CD47 FGFR4 PROM1 CD58 ADAM10 INSR NECTIN1 LRP1 SEMA4D CD34 NCAM1 TLR2 CD59 PTPRJ SEMA7A CD109 CD44 IL6ST BSG BCAM CD55 IFNGR1

Column: mmc6.xlsx-Table_S3-PSC-Restricted-Unnamed_1
Caption: in this study, whereas 47 others were reported in only one other proteomic study (**Table S6**)  Table S6. 200 PSC-Restricted Proteins, Related to Figure 3
Genes (15): TLR2 ENTPD1 LIFR TNFRSF10C TNFRSF8 KDR CR2 THY1 IL4R KIT TNFRSF11A CD83 FGFR4 FGFR3 TNFSF11

Column: mmc7.xlsx-All_ES_iPS-hESC_and_hiPSC
Caption: the 496 proteins identified on the surface of hPSCs have promoters occupied by OSN (**Table S7**)  Table S7. Promoter Occupancy for all PSC Proteins and Those in HuFib, Related to Table 1
Genes (620): CD44 PTGFRN FSTL1 UNC5C SPINT1 PTBP1 ADGRG2 GPM6B CADM3 SCARB2 PVR ADCY9 CDH2 NEGR1 MFSD11 TXNDC15 ELFN2 TNFRSF8 CD59 PCDHA6 HEPH SLC43A3 SLC12A6 ADGRD1 LAMB2 SLC7A1 OR4C16 EPHB1 SLC46A1 CNNM2 BTN2A1 CNNM4 PCDHGB4 EPHA1 LPAR3 CR2 PRNP TMEM9 M6PR SLC6A9 EPHA7 SPPL2A TFB1M PDGFRA ABCC1 ACE ITGA11 SLC3A2 TSPAN4 IGSF21 SLC7A2 SSR1 INSR SLC2A13 EGFR SLC11A2 OLFM2 ATP1B3 SLC36A4 CDH3 MICA WNT5A NPR2 TGFBR3 ITGB3 GPR20 MEGF10 CACNG8 TNC GGT1 ADGRA2 TNFRSF10C CLPTM1 KCNE5 TMEM26 NFASC PTPRM SERINC5 PACC1 FGFR4 B4GALT3 GPC1 SDK2 IL17RD FGFRL1 ATP6AP1 ADGRF1 CTNS CRIM1 LGALS3BP TRPM3 STT3B IL13RA2 PTGIR MFAP3 MXRA5 ASB6 AK3 PLXDC1 NOTCH1 LRRN1 CA12 DPEP1 GNPTAB STT3A EMC1 TMEM114 ZC3H18 HLA-B HEG1 GABRA5 C10orf88 SLC2A3 PCDHGB7 CD46 DCBLD1 LPAR1 ELFN1 LGR4 MFGE8 PLD3 F3 TM9SF1 GFRA1 SEMA4C LAMA1 SEMA7A TSPAN33 BCAM NTN1 TMEM200B ANO6 MPZL1 PDGFRB PCDHGB5 CDH6 ITGA2 ADCYAP1R1 ITGA9 ADCY3 INTS11 KDR F2R DGCR2 E2F3 ATP1B2 ACVR2A SCTR SLC15A4 NRCAM TNFRSF11B SLC39A10 NPR1 ADAM17 FREM2 TEK CELSR1 MRGPRF MPZL2 SLC9A7 SLIT2 CD34 SLC39A8 PLTP TMEM63A SLC15A2 CD83 TM2D1 TSPAN3 PGAP6 CPD TMEM63C OLFM4 VSIG10 LAMP2 ERBB3 CACNA2D1 HYOU1 CDCP1 SLC7A3 ABCC5 SCARB1 THY1 SERINC1 PLXNB2 FAM216A PTPRK NLGN4X SIRPB1 CEACAM1 INHBE FGFR1 VCAN ADAM10 PCYOX1 SLC38A2 PLAUR SLC6A8 CHST6 SYDE2 GALNT17 HLA-A CELSR2 RPN1 ITFG1 VSIG10L TMEM132B LTBP1 TNPO3 SLC30A1 ENG SGCB GGT5 PLXNA1 S1PR5 PTPRZ1 ENPP1 IGF1R PKHD1L1 BTN3A3 CDH11 GPC4 IL27RA EMP1 SLC4A10 MCAM SLC38A5 ABCC4 CLU COL6A3 SLAIN1 HPX SLC4A7 LPAR2 SLC26A2 SLC29A2 PLPP2 CXADR IL4R SEMA4D LRP1 IL1R1 FRAS1 COL1A1 UNC5B ATP1B1 ADGRG4 IGF2R ADGRL4 THBS1 COL6A1 SLC30A4 SMO LIFR ADCY6 AHR IGLON5 PCDHGB6 SLC22A5 RECK CD200 COL6A2 ANPEP PLA2R1 NCLN NPTN NCAM1 FAM174A ATP6V0A1 FAS NID2 ITGA1 TLR2 TRPC6 ASXL2 CD58 PCDHGC3 SLC2A12 ITGA7 CALCR CD276 MDGA1 TPBG PTPRF LRPAP1 GCNT2 IL1RAP IFNAR2 CD151 ENPEP RNF149 SUSD2 ROBO1 HLA-DPA1 PANX1 ADAM22 LMBRD1 FN1 RESF1 IGSF9 KIRREL1 FGFR3 PTPRD SLC38A9 ATRN LAMA5 LINGO1 CD47 PCDH1 TSPAN13 IGDCC4 SLC38A1 ITGA4 ABCA1 CADM2 PTPRJ DAG1 ATP6V0A2 L1CAM TMEFF1 ADRA2C LRP4 BST2 TSPAN9 MC5R TMEM94 GPR176 NRXN1 SGCE EFNB3 BDKRB2 PLAU CDC50A DSG2 MXRA8 SEMA6A ADGRV1 SEMA4B MRC2 PLXND1 CLDND1 FTH1 GABRA3 DHX58 PCDHA12 AXL NRP2 FBLN1 TBXA2R EPCAM IFNAR1 HSPG2 TPO NEO1 GLMP JAG1 PRRX2 DISP1 CADM4 FAT3 PLXNB1 HTR2C F11R TSPAN6 CDH4 BMPR2 MICB KIAA1549 EFNA3 SLC39A14 ALPL APMAP ITGB5 IL6ST NLGN2 CLMP EDNRA PCDH7 NECTIN3 FAT1 FKBP5 HIPK1 CD55 ITGA5 AMIGO1 OPCML SLC1A5 FLRT2 BSG UNC5D CNTNAP1 ITGB1 GRID2 ROR1 LMAN2 ITGAV SLC29A1 SLC6A5 ADGRL2 CRYBG3 PROM1 TIMP1 ICAM5 MAN2A1 CNTN2 MME EMB LAMP1 HPN PLXNC1 PEAR1 DPP4 SLC9A1 ADGRG6 COLEC12 NECTIN1 RYK LRRC15 DSC2 CD109 ALCAM TENM3 THSD7B CPM MYORG ADAM15 SLC12A4 SLC2A1 PRTG ACVR1 STX1B SLC22A23 INSRR TMEM132A ABCC3 FAM234A PLA2G3 SLC5A3 SLC12A2 PIEZO1 PCDH18 CD40 LPAR4 PCDH11X PTPRS ASTN1 TSPAN2 LRRC4B IL17RA NCR3LG1 SLC45A4 GPR107 TSPAN15 FAT4 LY75 C11orf87 IGSF3 GLG1 CCKBR SCN4B KCNE3 TMEM87A LRRN4CL PTPRG SLC1A3 TM9SF3 TRHDE ENTPD1 ICAM3 SLC39A6 ICAM2 ICOSLG COL14A1 IGSF8 SLC26A6 LRRC8B TYRO3 EMP2 ENPP3 AGRN SYPL1 LSAMP TCTN2 CADM1 SLC43A1 B3GNT2 ECE1 ST14 SLC15A1 DNASE1L1 GPR155 TGFB1 ERBB2 EPHA2 SLC1A4 GOLM1 ANTXR1 CNTN3 ACVR2B GPM6A PODXL2 CD63 SLC9A6 MOXD1 CDH13 TGFBR1 LNPEP HLA-C SORL1 CNTN1 CLUL1 PDHX LTBR TM2D3 ENTPD2 SLC2A4 EFNA2 ATG9A GDPD2 SLCO4A1 ATP13A3 TNFSF11 SLC44A2 DCST2 NRP1 LRIG1 FBLN2 MERTK NT5E JAM2 SLC24A3 FBN2 SV2A ADGRE2 MMP15 DSG1 PTPRU RTN4R S1PR1 TMEM63B EFNB1 NLGN1 TENM4 CEMIP2 EPHB4 GFRA2 APLP2 MET SERPINE2 KIT SORT1 SEZ6L2 TFRC GDPD5 TMEM178B ADGRA3 SLC6A6 NTM EPHB2 SLCO4C1 PCDHA11 CNTFR PLPP3 SLITRK4 FBN1 ROR2 SLC12A9 PROCR FKRP LAMC1 IFNGR1 TNFRSF21 PODXL ITGA3 SMPDL3B IGSF1 OLFML3 SLC6A15 EMILIN1 GPR52 KLRG2 VN1R2 PRSS23 CD99 ANTXR2 DCBLD2 VASN CACNA2D2 PLXDC2 USP3 FAM174B ITGA6 FAM171A2 SIRPA TTYH3 LAMB1 S1PR2 ARHGAP28 C1orf159 NCSTN ANOS1 UGT2B15 TNFRSF11A PTK7 SLCO2A1 NECTIN2 SLCO3A1 DPP6 KCNE1 FLT1 CSPG4 OSMR LRRC8A AMIGO3 JAM3 NOTCH2 ICAM1 FAM171A1 FAP EMP3

Column: mmc4.xlsx-hiPSC_Peptides-Unnamed_2
Caption: (4%). A complete catalog of extracellular glycopeptides and glycosites is provided in Tables S2, **S3**  Table S3. All Peptides and Proteins Identified in hiPSCs, Related to Table 1
Genes (436): CCKBR SLC39A8 IGSF9 ITGA1 FAM171A2 S1PR5 DCST2 GLG1 SLC26A6 BTN2A1 NCAM1 TMEFF1 SLC46A1 SLC9A1 PTGFRN TFRC PTPRG LAMP1 GLMP COL14A1 EPHA7 MICB PLPP2 ADGRA3 EMP2 SERINC5 TMEM132A VCAN KIT C11orf87 FGFRL1 ENPEP SEMA4B ATP1B3 LRIG1 IGSF21 LTBR PLXND1 ACVR1 S1PR2 ITGA4 GABRB3 PTPRZ1 LIFR GOLM1 ADRA2C SLC2A1 SLC26A2 INHBE CSPG4 PCDHGB4 CTNS CD109 THBS1 CADM2 IGDCC4 GPC4 TLR2 KIRREL1 SLC29A2 BSG SLC9A7 SLC39A6 CXADR DSC2 CACNA2D1 LRRC4B CD63 FAT3 PLAU LPAR2 ACVR2A MME GABRA3 TM2D1 TNFRSF8 CDCP1 ECE1 KDR IL17RA CDH3 CADM3 MYORG ITGA5 NPR2 ENTPD1 SEZ6L2 SLC39A14 CD34 NRXN1 PVR SLC2A4 TYRO3 IGSF3 ATP1B2 CD44 INSR PCDH11X SLC11A2 TMEM63A PIEZO1 MEGF10 TMEM26 HTR2C ADCYAP1R1 JAM2 IGSF8 AMIGO1 EMB MFGE8 SEMA7A RTN4R SLC7A1 ANTXR1 EPCAM PROCR SEMA4C ICOSLG LNPEP LGALS3BP PRTG TMEM63B SLC15A4 CADM1 TSPAN2 MC5R SLC1A3 TSPAN15 NCSTN SLC24A3 FRAS1 EPHB4 MICA SPINT1 NECTIN1 SMPDL3B NT5E IFNAR1 NPR1 CELSR2 FAM174B NECTIN3 PROM1 SUSD2 VSIG10 SLC12A9 NLGN1 AMIGO3 IL6ST DSG2 ADGRL4 SDK1 SLCO4C1 LRP1 ADAM10 TSPAN13 ADCY6 LMBRD1 PODXL ITGA7 F11R PTPRJ GPR20 SLC6A8 OPCML CALCR TSPAN3 DPEP1 EFNA2 LRRC8B FREM2 ADAM15 KCNE3 NRP2 TMEM94 TNFSF11 IL27RA ROBO1 EPHB1 ITGA2 PCDHA6 SORT1 AXL SLC7A3 ITGB5 GGT1 ANO6 TSPAN4 MERTK CA12 PLXNA1 CD200 ALPL MMP15 ATP1B1 FAT4 FGFR4 CNTFR FAM234A ABCA1 LAMA1 CEMIP2 CD151 IGF2R SCARB1 RNF149 GRID2 ICAM3 ENTPD2 SLC15A2 SORL1 DPP6 CD47 ADGRV1 BST2 TMEM87A PODXL2 ICAM1 MPZL1 NRCAM SLC6A9 ITGA3 TEK KCNE5 SLC12A2 CR2 F2R CD58 UNC5B SYPL1 TPBG EPHA1 SEMA6A ACE BCAM CD83 SLC2A13 AGRN LPAR4 TTYH3 ALCAM NPTN SLC4A7 TMEM114 LRRN1 ITGA6 SLCO2A1 EFNB1 GPR155 IFNGR1 GFRA2 DISP1 SLITRK4 PCDH18 DCBLD1 IGLON5 CNTN1 EPHA2 SLC38A2 GPM6B SLC1A4 CLU ASTN1 SLCO3A1 LAMC1 LRP4 CNNM2 PLXNB2 IFNAR2 OLFML3 SLC44A2 ITGA9 GPM6A ANTXR2 ADGRG2 SLC43A3 SLC45A4 LAMB2 HEPH ACVR2B IL17RD NEO1 F3 CADM4 EMP3 EFNA3 TMEM9 PLXNB1 FGFR1 SLC12A6 EDNRA SLC22A23 SLC39A10 CLDND1 PLXDC2 IL4R DAG1 SLC43A1 SLCO4A1 CD55 PDGFRB TNFRSF21 HSPG2 MRC2 SLC3A2 LPAR3 FAM216A SEMA4D ITFG1 NLGN4X HEG1 SLC2A3 GDPD2 NOTCH1 CNTNAP1 CD59 UNC5D EGFR PTPRD M6PR PTK7 MPZL2 ICAM2 LGR4 ABCC1 PGAP6 MFSD11 SLIT2 SLC6A5 SLC9A6 SLC38A1 CDH4 SLC15A1 JAM3 SLC22A5 SV2A TSPAN9 CLMP MET ERVMER34-1 ERBB3 LAMB1 PCDH1 CDC50A CACNG8 SLC5A3 SLC7A2 ITGB1 EFNB3 CPM NTN1 C1orf159 LINGO1 MFAP3 CDH13 SLC29A1 TMEM63C KIAA1549 THY1 CNTN2 PTPRS ATP6AP1 MMGT1 PLTP CEACAM1 LY75 ENPP1 SLC6A6 NFASC PCDHGB6 GABRA5 UNC5C ADGRL2 VSIG10L PTPRU ST14 GPC1 VASN FLT1 TRPC6 TSPAN6 NLGN2 PTPRF PLA2G3 SERPINE2 ROR2 TENM4 ROR1 CACNA2D2 JAG1 ANOS1 GDPD5 CNNM4 SLC1A5 SLC38A9 ATP13A3 PCDHGC3 ELFN1 LRRC8A DCBLD2 CD40 ATRN ERBB2 IGSF1 S1PR1 PLD3 ITGAV NPY1R EPHB2 SERINC1 ADCY9 PTPRK LSAMP CD276 IGF1R NECTIN2 PCDHA12 TMEM200B SLC30A1 FN1 PANX1 L1CAM IL1RAP TNFRSF11A CDH2 ABCC4 CD46 SLC36A4 PACC1 SLC6A15 PCDHA11 SMO MCAM ATP6V0A1 FAT1 ATG9A

Column: mmc5.xlsx-hFib_Peptides-Unnamed_2
Caption: complete catalog of extracellular glycopeptides and glycosites is provided in Tables S2, S3, and **S4**  Table S4. All Peptides and Proteins Identified in hFib, Related to Table 1
Genes (271): CLU ANTXR2 COL6A1 PVR IL17RA UNC5B ITGA1 ALCAM PDGFRB DAG1 BDKRB2 EMP2 ENG PLXND1 TMEM26 FBLN1 INSR CEMIP2 CD63 CPM ADGRF1 EMP3 ITGA2 SEMA7A CDC50A LRRC8A ITGA4 SPPL2A SLC12A4 EMP1 NOTCH2 ITGA11 MXRA5 ITGB3 TXNDC15 TSPAN4 MRC2 PLXNA1 SLC29A2 SLC1A3 BCAM PLXNB2 FAT1 FN1 TBXA2R EFNB3 ADAM15 HPX SLC38A1 HEG1 ANTXR1 NID2 ATP1B3 SERPINE2 SLC11A2 CLMP PCDHGB4 SLC29A1 TPBG MXRA8 TM2D3 MRGPRF HLA-A TFRC SLC9A6 TMEM94 PLXDC1 TSPAN9 SLC6A8 CDH11 NPTN ITGB1 S1PR2 PEAR1 CD44 DCBLD1 NPR2 SLC7A1 PACC1 TRPM3 GOLM1 ERBB2 NFASC VN1R2 FGFR1 THBS1 IL6ST COL1A1 ITGA3 TTYH3 NLGN2 CRIM1 NECTIN1 SLC12A1 SLC43A3 ANO6 COL6A3 KCNE1 ADAM10 PRSS23 IFNGR1 PANX1 WNT5A SLC6A6 SLC3A2 MDGA1 TENM3 GFRA1 SLC39A14 KIRREL1 COLEC12 BTN3A3 CADM1 EPHB4 ADCY9 PLPP3 FAM234A PTPRF PCDH18 ATP1B1 RECK CSPG4 NECTIN2 ITGAV L1CAM MFGE8 ITGA5 LAMC1 CDH6 SLC1A4 ADGRA2 PLAUR CD58 ACE SLC4A7 ACVR1 SLC46A1 HSPG2 FAT4 S1PR1 TGFBR3 PLXNC1 FLRT2 M6PR PLAU ANPEP ADGRG6 F2R CD109 PGAP6 BST2 SLC6A9 THSD7B NEGR1 TM9SF3 NECTIN3 TCTN2 F3 ABCC4 ITGB5 PTGIR CACNA2D1 FBN2 RYK OSMR NRP1 LRRN4CL EMILIN1 SCN4B CD55 PIEZO1 ATRN DNASE1L1 CDH13 TGFB1 ECE1 LTBP1 SUSD2 SLC44A2 LSAMP SLIT2 CDCP1 GGT5 NLGN1 SLC12A2 DCST2 SLC9A7 LPAR1 PLA2R1 PTPRM ABCA1 FBN1 DPP4 GPC1 SLC22A4 ENPEP MME SGCB FBLN2 COL6A2 CD276 TRHDE ABCC5 EPHB2 PCDHGC3 ITGA6 SLC39A10 PTGFRN FAS EPHA2 CLDND1 CNTN3 SERINC1 ENPP1 TSPAN6 TSPAN3 BMPR2 ELFN2 MOXD1 IL13RA2 KIAA1549 NCR3LG1 IL1R1 MICA HYOU1 IFNAR1 GPR176 MPZL1 ADAM17 BSG SCARB2 THY1 ABCC3 ADCY6 TMEM87A LNPEP CD46 AXL ADGRD1 LRP1 SLC39A6 IGF1R TM2D1 PTK7 CD59 PRNP VASN PDGFRA TRPC6 PROCR PTPRG TIMP1 CD47 EGFR GPR155 CDH2 NT5E CD151 PTPRJ TNC PLD3 SYPL1 S1PR5 FAP LAMP1 SGCE ICAM1 SLC5A3 SLC30A1 SLC2A1 LTBR

Column: mmc3.xlsx-hESC_Peptides-Unnamed_2
Caption: matrix proteins (4%). A complete catalog of extracellular glycopeptides and glycosites is provided in **Tables S2**  Table S2. All Peptides and Proteins Identified in hESCs, Related to Table 1
Genes (438): ADCY6 TM9SF1 PGAP6 NOTCH1 CD58 AXL TMEM9 HSPG2 LRP1 LAMC1 CSPG4 IGSF21 SLC43A3 PACC1 SLC1A5 PIEZO1 ADCYAP1R1 TMEM63C LNPEP MET TCTN2 LSAMP TGFBR1 NCAM1 ADGRL2 SLC7A1 MFGE8 SLC36A4 ITGA1 ACVR1 F3 IGSF9 TEK LAMA5 S1PR2 ABCA1 LRRC8B ENTPD1 TMEM26 ABCC4 CD40 PLD3 HEPH TSPAN15 AMIGO3 SLC30A1 JAM2 JAG1 SDK2 TNFRSF10C STX1B PLPP2 DSG2 CDC50A PROCR PLTP LAMP2 ATP6V0A2 EPHA1 SCARB2 GPR155 PCDHGB4 B4GALT3 OPCML GPR107 SLC5A3 FAT1 PTPRJ ALCAM LRRN1 FN1 CDH4 SLC22A23 ASTN1 NECTIN1 SSR1 PCDH7 LY75 NFASC CNTNAP1 SEMA6A CACNA2D1 ANTXR2 BST2 SLC15A1 NRCAM BSG SLC38A5 ADCY3 OLFM4 SLC2A13 BCAM SIRPB1 LRPAP1 SLC29A1 MME TSPAN13 SLC2A1 ATP6AP1 SLC22A5 TYRO3 RTN4R MYORG GPM6B F2R PVR ITGA5 MAN2A1 ABCC1 SEMA7A GABRA3 TMEM132B CD34 GOLM1 MMGT1 PODXL UNC5D LAMB2 TPBG MPZL2 AMIGO1 GALNT17 ADGRL4 CNTN1 SERINC5 NPC1 TMEM114 DPP6 PCDHGC3 NPR1 MCAM ECE1 HTR2C FAS SLC4A7 ALPL NLGN4X ITGA9 GPR20 TNFSF11 PCDH11X CPD SLC26A6 PANX1 SLC39A14 GNPTAB PTK7 PTPRF COL14A1 SLC6A6 IGF2R SEMA4C PLAU TMEM63B TNFRSF11A SMPDL3B EPHA2 CCKBR NPY1R SCN4B FREM2 CHST6 AGRN IL27RA SLC2A4 PRTG SEMA4B IL4R DSC2 SPPL2A TTYH3 GABRB3 CD46 RNF149 LAMB1 SLC1A3 ICAM3 SLC39A10 APLP2 SDK1 SLC38A1 CLUL1 SLC30A4 IGSF1 CACNA2D2 GRID2 STT3B DAG1 CD47 LRP4 ACE NRP2 TNFRSF8 EFNB1 TMEM132A CR2 SERPINE2 PCDHA12 NEO1 LRRC8A CD200 FGFRL1 M6PR JAM3 ANTXR1 ITGB5 SORL1 EPHB4 GPC1 ITGAV KCNE3 SLC6A5 SLC3A2 FAM234A ITGA2 LRRC4B CADM4 TSPAN3 CA12 PTPRK DCBLD1 CD59 SLC15A2 NECTIN2 ATG9A CD44 ADCY9 PCDH18 CDCP1 IFNGR1 SLC2A3 NOMO3 IL17RA PDGFRB OLFM2 KIAA1549 DISP1 EMP2 SEZ6L2 DCST2 KDR DGCR2 SLCO4A1 PLXNB1 SLC2A12 TMEM87A ACVR2A IGF1R CACNG8 SUSD2 NECTIN3 CADM1 CD109 FSTL1 ATP6V0A1 SLC46A1 GDPD2 ATP1B3 NT5E TENM3 NPTN ITGA3 CDH2 CALU EMP3 CLU APMAP IGLON5 HEG1 CDH3 ATP1B1 KCNE5 VSIG10 ICAM2 FRAS1 SLC39A6 IL17RD SLC38A2 FAM171A2 PLXNB2 TSPAN4 ITFG1 CADM2 SLC7A3 NCLN SLC29A2 VSIG10L CEACAM1 IL6ST KIRREL1 HLA-DPA1 LPAR5 TSPAN2 LTBR SLCO3A1 UNC5C EPCAM PCDHA6 EDNRA FTH1 CNNM2 MPZL1 ADGRG2 CNTFR GLG1 CD63 ADAM15 CLPTM1 RYK LINGO1 FGFR3 SLITRK4 ENTPD2 TFRC STT3A EFNA2 SYPL1 ITGB1 ERBB2 SMO LGALS3BP LPAR2 GLMP TMEM94 SCARB1 LPAR4 SLC38A9 LMAN2 PLXDC2 B3GNT2 GCNT2 MFSD11 TSPAN6 DPEP1 EGFR CTNS TSPAN33 ADGRV1 ARHGAP28 ANO6 F11R PTGFRN SLC12A6 SORT1 HLA-A TM9SF3 GGT1 CDH13 OLFML3 PTPRS FAM171A1 ROBO1 ADAM22 CEMIP2 FAT3 TRPC6 SLC15A4 CNNM4 SLC26A2 FGFR1 LMBRD1 FLT1 LAMP1 SLC44A2 CLDND1 KIT ROR1 ICAM1 ST14 IGSF3 FAM174A SLC7A2 SLIT2 MICA ADGRA3 ACVR2B SPINT1 S1PR1 EMB PODXL2 SLC45A4 ITGA6 MICB VASN CD55 SLC9A7 MRC2 SV2A PLXNA1 FAM174B LAMA1 CELSR1 NLGN1 TENM4 SEMA4D PLXND1 INHBE EPHB2 DHX58 FKRP ICOSLG ENPP1 ELFN1 SLC6A15 SLC1A4 HPN PTPRG L1CAM INSR SLC12A9 MERTK SLC12A2 THY1 CADM3 FGFR4 LIFR PCDH1 IGSF8 ATRN SLC6A8 ERBB3 TXNDC15 SLC11A2 CELSR2 NRXN1 ANOS1 EFNB3 TMEFF1 LPAR3 ATP1B2 CD276 BTN2A1 CXADR HYOU1 PROM1 C1orf159 PTPRZ1 SLC6A9

Column: mmc8.xlsx-Antibody_Details-IMMUNOFLUORESCENCE_-_LIVE
Caption: Details are provided in the Supplemental Information and **Table S8**  Table S8. Antibody Information and Staining Conditions for Flow Cytometry and Immunocytochemistry, Related to Figures 3 and 4
Genes (38): PRTG SLC2A1 TNNT2 CXADR EPCAM HTR2C FAM216A SEMA6A TGM4 ICAM3 NRP1 PCDH1 SLC7A3 IL17RD ADCYAP1R1 ANOS1 COLEC12 NECTIN2 FGFR3 OPCML SPINT1 EPHA1 EFNA3 DPP4 LINGO1 PTPRZ1 NRCAM SLC2A4 ITGA6 F3 UNC5D NLGN4X NPR1 UNC5C LRRN1 THY1 ACVR2A IL27RA
